Paper: PMC4533790
Source: Rummagene, which extracts columns of genes from supplementary tables. Genes are given as human symbols even where the study used another organism, and not in the table's order.

Column: 13287_2015_123_MOESM2_ESM.xlsx-Up_common_sorted_BT20_and_MCF7-Unnamed_2
Genes (165): ACTG2, ADAM12, ADAM19, ADAMTS10, ADAMTS13, AK4, ALDH1L2, AMTN, ANGPTL4, ANKH, ANKRD37, APCDD1L, AQP1, ARRDC3, ARRDC4, ASNS, ASPN, ATF3, BGN, BHLHE40, BMP2, CBS, CCN2, CDH11, CHAC1, CMKLR1, CMTM3, COL10A1, COL14A1, COL16A1, COL18A1, COL1A1, COL1A2, COL27A1, COL3A1, COL4A1, COL4A2, COL5A1, COL5A2, COL7A1, CRABP2, CRLF1, CRTC1, CSF1R, CSRP3, CYP27C1, DACT1, DDIT4, DIXDC1, DNM3, DPT, DSP, DUSP1, DUSP6, ECM2, EGR1, EPHB2, F2RL1, FIBCD1, FIBIN, FNDC1, FOS, FOSB, FOXS1, GABRE, GDF15, GJA1, GSDMB, GXYLT2, HAPLN1, HES1, HMCN1, IER2, IGSF1, INHBA, ISLR, ITGA7, KCNMB4, KDM5B, KDM7A, KLF10, KRT19, KRT86, LBH, LCE3A, LFNG, LMNTD2, LOC728743, LRRC15, LRRC17, LSP1, LTBP2, MARCKSL1, MGP, MMP11, MRC2, MYBPH, NAMPT, NAV1, NFKBIZ, NOX4, NR1D1, NREP, NTM, NUPR1, P4HA1, PAQR6, PDGFRB, PDLIM4, PFKFB3, PIM1, PLAT, PLAU, PLPP4, PMEPA1, PODNL1, POLM, POSTN, PPIC, PRDM1, PRR5L, PRRT2, PSAT1, RARRES2, RGS2, S100P, SEC31B, SERPINH1, SERTAD4, SIK1, SLC14A1, SLC1A3, SMAD7, SNAI1, SNED1, SOX4, SOX9, SPAG4, SPARC, SPECC1, ST8SIA4, SULF1, SYT14, TAGLN, TCF4, TET1, TET2, TGFBI, TMEM217, TNC, TNFAIP6, TNS1, TRA2B, TRIB1, TRIB2, TSHZ3, TSPO2, TXNIP, UCN2, UNC5B, VCAN, VEGFA, WFDC3, ZMYM2, ZSWIM4

Column: 13287_2015_123_MOESM4_ESM.xlsx-up_and_down_2_0_FC_0_05_P-Unnamed_3
Genes (295): AARS1, ABCC3, ABL2, ACBD5, ACOX2, ACTR3C, ADAP1, ADM, ADRB2, AHCTF1, AHNAK2, AKAP1, ANKRD13C, ANP32A, AP1G1, ARHGEF10L, ARL5B, ARRDC4, ARSD, ARSK, ASCL2, ATF5, ATP10D, ATP9A, ATXN7L3B, BBLN, BHLHE40, BROX, BTG2, BTN2A2, BTN3A2, BTN3A3, BTNL9, C1QTNF6, C6orf141, C8orf58, CALD1, CAMSAP2, CAMTA1, CAPN2, CARD16, CCN1, CCN2, CCT5, CD164, CDH1, CDKN1B, CDKN2C, CDYL2, CEACAM5, CEBPA, CFL2, CHST11, CIZ1, CLN5, CMTM4, CMTR2, CNN3, CNOT10, CPT1C, CPVL, CRACD, CRTAP, CTH, CXCR4, CYP2U1, DCAF11, DCPH1, DDX6, DGKQ, DOCK6, DUSP16, DYNC1LI1, DYNLRB2, DYRK2, EAF2, EFEMP1, EFNA2, ELF1, ERAP1, EVI5, FAABTP, FAM117B, FAM174B, FAM43A, FANCA, FANCF, FBXL2, FERMT2, FJX1, FKBP14, FOXO3, FREM2, GAMT, GID8, GIT2, GLDC, GLRB, GNAS, GNB4, GNG11, GNPDA2, GOLT1A, GPR180, GSDME, GSTT2, H2AJ, HENMT1, HERC5, HGD, HGSNAT, HLA-B, HLA-E, HOOK3, HOPX, HYCC1, HYLS1, IDH1, IFI27L1, IFI6, IFIT1, IFIT2, IFIT5, IFT122, IGF1R, IGFBP2, IL10RB, IL18, IL6ST, ILDR1, IREB2, KCTD6, KIF16B, KLHDC8B, KLHL5, LFNG, LGALS1, LHFPL6, LIN7A, LIX1L, LNX2, LOC389831, LPAR1, LRATD2, LRBA, MAFB, MAP3K8, MAP9, MAPKAPK3, MBTD1, MCCC2, MCOLN1, MCOLN3, MDFIC, MED28, MIPEP, MKNK1, MLLT6, MOK, MRPS6, MSI2, MSRB3, MTMR4, MTPAP, MUCL1, MX1, MXRA7, MYB, MYO5B, NCOA3, NEO1, NEXN, NFATC3, NIPAL3, NIPSNAP1, NKX3-1, NRCAM, OAT, ONECUT2, OPTN, OSBPL3, PATZ1, PBK, PDLIM2, PEA15, PEG10, PFDN4, PGAP1, PGM1, PIK3R1, PITPNC1, PKIB, PLXND1, POF1B, POLR1D, PPDPF, PPP1R18, PPP2R2C, PRKAB1, PRMT6, PRR15L, PTPN14, PTPN21, PXDC1, PXK, QKI, RAB11FIP4, RAC2, RALGAPA2, RAP1GAP, RASAL2, RBM47, RECK, RET, RGS10, RGS19, RHOU, RNF145, RNF170, RNF213, RNF43, RNF6, RNFT1, ROBO1, RPP25, S100A3, SAMD4A, SAMD8, SAMHD1, SAT2, SCARA3, SCARB2, SEMA5A, SESN1, SF3B3, SFT2D3, SFXN1, SGCB, SGCE, SLC15A2, SLC25A15, SLC25A37, SLC27A2, SLC30A4, SLC37A1, SLC43A3, SLC45A4, SLC47A1, SLC4A11, SLC5A3, SLFN11, SOAT1, SPART, SRSF11, STK17A, STRBP, STX16, SULT2B1, TAP1, TIMP2, TLCD4, TLCD5, TMCC1, TMEM150C, TNFAIP3, TOMM40L, TPPP, TPST2, TRAPPC9, TRIM6, TSKU, TSPAN4, TST, TTC33, TUBD1, TUSC3, TUT4, UBL3, UBLCP1, UGT2B15, UROD, VAPB, VCL, WWTR1, YIPF5, ZFHX3, ZMYM2, ZMYND8, ZNF124, ZNF160, ZNF652, ZNF669, ZNF786, ZNF823, ZSWIM7
